Paper: PMC6636290
Gene lists read by software from the paper's tables and supplementary files (Rummagene). Names were converted to human gene symbols, whatever the organism studied; row order is not kept.

Column: jcav10p3706.nxml--Gene_Symbol
Caption: Table **1**  Discrimination ability and Survival analysis of genes in the LASSO Cox-derived signaturecorrelationHLA-DRAHLA-DMALYZPEA15NUPR1C12orf75ASPMMATN2Signature
Genes (8): ASPM, HLA-DRA, LYZ, MATN2, PEA15, HLA-DMA, NUPR1, C12orf75
